Paper: PMC12793748
Source: Rummagene, which extracts columns of genes from supplementary tables. Genes are given as human symbols even where the study used another organism, and not in the table's order.

Column: mmc1.docx-2-SYMBOL
Genes (36): CSNK2B PPP2R1A RAC2 SMAD3 SFRP1 PPP3CA ROCK2 PRKCA SMAD2 CAMK2G MAPK9 DAAM2 PPP3CB CTNNB1 PPP3R1 PRKACB CAMK2D CSNK1A1 CTBP1 RHOA RUVBL1 PPP2CA RAC1 CHP1 SKP1 TBL1XR1 CSNK2A2 PPP2CB PPP2R5A PLCB3 PPP2R5E PRKACA ROCK1 CACYBP PPP2R5D CUL1
